Paper: PMC6320629
Gene lists read by software from the paper's tables and supplementary files (Rummagene). Names were converted to human gene symbols, whatever the organism studied; row order is not kept.

Column: 12903_2018_701_MOESM1_ESM.docx-6-Ar_per_pastaruosius_3_mėnesius_dėl_dantų_arba_burnos_būklės_Tu
Caption: well-being. Pre-testing of the question on pain in teeth, lips, jaws or mouth (item O**1**)  Lithuanian version of the CPQ. (DOCX 44 kb)
Genes (5): F5 F8 ATP5PF F7 F9
